Gene lists read by software from the paper's tables and supplementary files (Rummagene). Names were converted to human gene symbols, whatever the organism studied; row order is not kept.

Genes (5): GRPR, MMP9, MMP14, FOLH1, EGFR
Column: pharmaceuticals-18-00143.nxml-Table_1-Biomarker

Paper: PMC11858487
